Gene lists read by software from the paper's tables and supplementary files (Rummagene). Names were converted to human gene symbols, whatever the organism studied; row order is not kept.

Genes (51): ADIRF, ALDH2, ARPP19, ASNS, CA2, CADM4, CFL2, CHAF1A, DDI2, DERPC, DUT, EI24, HMGN5, HNRNPL, HSPA12A, IBTK, IGF2BP2, INTS12, KIF23, LARS2, MBD3, MCRIP2, MDC1, MIS18A, MT1E, MTHFD2, MTMR9, PFDN1, PFN1, PGAM1, PRCP, PRRC1, PSAT1, PTAR1, RALBP1, RCC2, REPS1, RPL37, RPL39, S100A4, SPC24, SPC25, STRN, TIPIN, TJP3, TMPO, TNFRSF6B, TXNDC12, TYSND1, UBE2T, ZC3H11A
Column: IJMM-55-5-05522-Supplementary_Data2.pdf-4-Protein

Genes (54): ABRAXAS2, BRD2, BRD7, BZW2, C11orf98, C12orf43, CALB2, CBX5, CDC40, CEP55, CHRAC1, COMMD2, CRLF3, CTDSPL2, CUEDC2, CWC27, DHFR, E2F4, FAH, GBE1, GDAP2, GLUD1, GTF2A1, H2AC21, HNRNPDL, HSD17B10, IGF2BP3, KARS1, KPNA6, LIG1, LIMS1, LUC7L, MACROD1, MCM4, MOV10, NUP43, PALM, PRPF39, PTMA, RB1, RBFOX1, RER1, SEC24D, SF3B5, SH3PXD2B, SLC38A2, SNX18, SNX9, SRSF11, ST13, SUPT6H, TAF15, TLK1, TRUB1
Column: IJMM-55-5-05522-Supplementary_Data2.pdf-5-LENG1

Genes (54): ACLY, ALDOC, ANP32E, ARMC1, ASF1B, BABAM1, CAPZA2, CHUK, EXOC2, EXOC5, EXOC8, FERMT2, GCA, GPALPP1, HNRNPA0, HNRNPD, IMPDH1, KLHL12, KLHL26, LAMTOR3, LTBP4, MCM2, MED6, MTA1, NANS, NUDT1, NUDT4, NUDT5, PGGT1B, PGM1, PHGDH, PIK3C2A, POFUT1, POLA2, POLR2J, PRCC, PSPC1, RANBP9, RBBP4, RBBP5, RBPJ, RPL22L1, RPL32, SEC31A, SETX, SGTB, SIRT1, STK39, SWAP70, TPM4, TSLIG3B, TXNL1, WDR70, YJU2
Column: IJMM-55-5-05522-Supplementary_Data2.pdf-6-FTO

Genes (41): AKAP12, APPL2, C11orf58, C9orf78, CCDC59, CD2BP2, CKS2, DCAF13, DDX1, DDX52, EML4, EXOSC4, FKBP9, GLUL, GMEB2, GSR, IMPA1, MCM3, MCMBP, MPHOSPH10, MSI1, MSI2, NASP, NQO1, PDCD4, PDPR, PIH1D1, PLD3, PM20D2, POLR2D, PPP2R1B, RECQL, RFK, RPL27A, SLBP, SLC7A1, SRPK1, SRSF10, SUPT16H, UCHL5, XTBD1
Column: IJMM-55-5-05522-Supplementary_Data2.pdf-7-RBM17

Genes (54): ADSS2, ANAPC16, APMAP, ARHGEF2, BCL7A, BPTF, CALU, CCNT1, CLOCK, CSTF1, DVL2, EIF4A2, FNBP4, FUBP1, FUBP3, GINS4, GPD2, HSPA14, HYOU1, IQSEC1, KBTBD4, LIN7C, MTAP, NCAPH, OSGEP, OTUD4, PAF1, PCCA, POLR2C, PPIL1, RAD18, RAMAC, RBM26, RNPS1, RPS6KA1, SDF2, SEL1L, SFSWAP, SNX7, SP100, SRSF2, SSU72, STAM, TDP2, TIFA, TRIOBP, TSEN54, TXNL4A, USP10, WAC, WNK1, WRNIP1, YWHAZ, ZMYND8
Column: IJMM-55-5-05522-Supplementary_Data2.pdf-8-MPHOSPH10

Genes (46): ABCE1, ARGLU1, ARHGEF7, BIN1, BLTP3B, BRD4, CCDC6, CIRBP, CKMT1B, CLINT1, EHMT1, FAT1, FCHO2, GFPT2, GTF2A2, HMGA1, HNRNPA2B1, IRF2BP1, KIAA1143, LSM12, LTV1, MED20, MPHOSPH6, MSH2, NAB2, NADK2, NDRG3, NOP9, NUCKS1, PPHLN1, PPP1CC, PPWD1, PRKRA, PTGFRN, RBM8A, RPL8, SEC11C, SH3BGRL, SHMT2, SNRPA, SSRP1, TRIM28, TRIM33, TRPC4AP, WARS1, ZRANB2
Column: IJMM-55-5-05522-Supplementary_Data2.pdf-9-SH2D4A

Genes (54): ASPSCR1, CBLL1, CDK1, CENPB, CFDP1, CHCHD2, CKB, CLYBL, DCAF1, DNAJC8, EEF2K, ESRP1, FAM91A1, GABPA, HADH, HDLBP, HMOX1, LONP1, MAPK14, MCM5, MCM6, MED29, NOL9, NQO2, NSMCE2, NUP214, OSBPL8, OSTF1, PHF5A, PLCG1, PLRG1, PPIL2, PPP1R10, PSPH, PTER, SCAF8, SEC13, SERPINE2, SIRPA, SLC4A7, SLIRP, SORBS3, THOC3, TLE3, TOMM34, TRA2B, TRNT1, TTC19, UNG, UTP14A, VCP, WDFY1, YTHDC1, ZNG1A
Column: IJMM-55-5-05522-Supplementary_Data2.pdf-10-MTPAP

Genes (54): ADK, AHCYL1, AIP, ALDH3A2, ANAPC5, CCS, CHMP3, CHMP5, DEK, DNAJC10, DPYSL3, FER, FUCA2, GFM2, HAUS1, HMGB2, HNRNPF, HSPA1A, HSPE1-MOB4, ITCH, IWS1, LARP1, MAEA, MANF, MED24, MED30, MIEN1, NFKB1, NT5DC3, NUCB2, NUP58, PCYOX1L, PEPD, PGM2, PHRF1, PLK1, PNN, PNO1, POLR2A, POLR3F, PPIH, PPP1CB, RNMT, RPL21, RPL35, RPS6KA5, SAP18, SART3, SCAF1, SNX27, TRAP1, UBXN1, UBXN7, ZC3H13
Column: IJMM-55-5-05522-Supplementary_Data2.pdf-11-CARS1

Genes (54): BCL10, CDC23, CHEK2, COASY, CSTF2, CWF19L1, DBR1, DDX51, DHX38, DNASE2, DSCC1, ELP5, ERH, ERI1, FMR1, GATB, HDDC2, HIBADH, HLTF, INTS11, LHPP, MAD2L1, MAN2B1, MED14, MED8, NACC1, NMRAL1, NUP50, OS9, PHLDA2, PRKAR2B, PSME3IP1, PTEN, RAD21, RBM12B, RBM42, RFC3, RFC4, RIF1, RPL3, RPL4, RSRC2, SAC3D1, SCPEP1, SERPINB9, SMC2, SNRPD2, SNRPF, SNUPN, SNX5, SUCLG2, SUMO1, USP22, WBP2
Column: IJMM-55-5-05522-Supplementary_Data2.pdf-12-MCM7

Genes (53): AKR1B1, ALDH4A1, ANKRD40, BTF3, C19orf25, CDC16, CHERP, DDX46, FASTKD4, FIP1L1, G3BP1, H2BC5, HCFC1, HSPA5, KLC2, LDHAL6A, LSM14A, LUC7L3, MED1, MED15, MET, METAP2, MRPS28, MRPS35, NSRP1, NUFIP2, OSBPL9, PACSIN3, PCBP2, PDHA1, PFKFB2, PHLDA1, PNPT1, PPP1R8, PPP2CA, PRPF40A, PRRC2C, PSMG4, PYCR2, RBMXL1, RCN2, RPL36A-HNRNPH2, RPS21, RTCB, SMAD4, SRSF7, STIP1, SUN2, THYN1, TXNDC5, UBL4A, VPS4A, WDR46
Column: IJMM-55-5-05522-Supplementary_Data2.pdf-13-APIP

Genes (32): ARHGAP18, ARPIN-AP3S2, BCLAF1, CBL, CCAR1, CSTF2T, CTU1, DNAAF5, DNM2, EFHD2, EIF2D, EXOSC2, FRAS1, HSPA9, MRPS10, MSH6, MYO1B, NDUFV1, NECAP1, NUP85, OPA1, PDIA4, PHF23, PSMG1, PUM3, RBBP7, SET, TCOF1, TPM2, VPS72, VWA8, ZC3H18
Column: IJMM-55-5-05522-Supplementary_Data2.pdf-14-SF3B3

Genes (52): ACTR5, ADISSP, ARHGAP27, ARHGAP35, CCN1, CCNH, CISD1, CRYBG1, CYB5R1, DDX47, DIP2A, EMC1, FAM3C, FAM89B, GALNT5, GLS, H1-2, H1-4, H3-7, H4C8, HBA1, HLA-B, HMOX2, HRAS, IFIT5, KDSR, KHDRBS3, LYSMD2, MAP1LC3B2, MAPK9, MED15, MED22, MYL9, OTUD6B, PAWR, PEX14, PISD, PRDX5, RAB18, RB1CC1, RETSAT, RHOA, RHOF, SERPINB5, SMAD3, SQOR, SRPRB, THNSL1, TIPRL, TOMM22, TP53I3, UBL7
Column: IJMM-55-5-05522-Supplementary_Data2.pdf-15-Protein

Genes (54): ANXA1, ANXA2, ARF4, ATL3, BCAR1, BTF3L4, C1orf116, C3, CARNMT1, CAVIN1, CD59, CLN5, DERL1, EHD1, EMD, GIPC1, GLTP, H1-0, KHDRBS1, KRT19, KRT8, LDLR, LIMA1, MVP, NAA10, NAA25, NCEH1, NDUFS2, NT5C2, NT5E, PALM2AKAP2, PDE12, PEDS1-UBE2V1, PLEC, PREB, PRKAR1A, RAB3B, RAB5B, RBKS, S100A10, S100A16, SAP130, SAR1A, SFN, SHTN1, SLIT1, STT3A, STX3, TMEM43, TMX2, TNFRSF12A, TOP1, WDR1, YME1L1
Column: IJMM-55-5-05522-Supplementary_Data2.pdf-16-CNN3

Genes (53): AGPAT5, AHNAK2, APEH, ARCN1, BCAP31, C19orf33, CAPN1, CCNL1, CDA, CLPP, CNN2, COPB1, CPNE1, EIF2B4, FAS, FDX1, FUCA1, GANAB, GOLPH3L, GSTK1, H2AC16, H3C13, HEBP1, HOOK1, HSDL1, IL18, KRT18, LGALS1, MACF1, MARCKS, MSN, MSRA, MTX1, MYH9, MYO6, NECAP2, NPC2, PDLIM2, PGRMC1, PHLDB1, PLEC, PRMT1, RAP2B, SH3GL1, SH3KBP1, SLC25A3, STAT3, TFAM, TFRC, TM9SF2, TMEM263, VDAC3, ZNF185
Column: IJMM-55-5-05522-Supplementary_Data2.pdf-17-TRIM16

Genes (54): ANXA4, APOBEC3C, ARL6IP5, ARPC1A, ATP2A2, ATP6V1C1, CAP1, CHMP6, CLPTM1, CTTN, DDX54, DGKA, EFL1, EPS8L2, ESYT2, ETHE1, FAF2, FAM120B, FAM162A, FHL2, FTL, GBF1, GRB2, GSTO1, IQGAP1, IRS2, ITIH1, JUP, LMNA, MARK2, MDN1, MRPL45, NAA15, NDUFA10, NR2F2, PAIP1, PARP4, PMM2, POLDIP3, PPP1R18, PPP2R5E, PRDX6, PTRH1, PYGL, RAB11B, RAB8A, RNH1, RUVBL1, SEC61A1, SNRPD3, TIMCC, TMEM38B, UBA3, UFC1
Column: IJMM-55-5-05522-Supplementary_Data2.pdf-18-POR

Genes (18): BOLA2, CSNK2B, DNAJB2, DNAJB4, EEF1G, EIPR1, EZR, MPRIP, MRPS21, NME3, NPEPPS, NUDT12, PEA15, PSMD10, RSL1D1, S100A13, SIGIRR, TAGLN2
Column: IJMM-55-5-05522-Supplementary_Data2.pdf-19-SEPTIN10

Genes (52): ACTL6A, ASH2L, CHTF18, CKAP4, COL19A1, CRKL, DEK, DENR, EI24, EML4, F2RL1, FLYWCH2, GLI2, H1-0, H1-10, H1-2, H1-4, HMGA1, ITGA2, JUNB, KLF16, LBR, LIG1, NASP, NFATC2IP, NOP58, NUCLEOLIN, NUP210, NUP50, PBRM1, PTMA, RB1, REPS1, RFC1, RPL14, SCML2, SIRPA, SIRT1, SKA3, SLC38A1, SLC4A7, TBCB, TCP11L1, TFDP1, TK1, TMEM185B, TOP1, TOP2B, WRN, ZBTB21, ZFAND2B, ZFP36L2
Column: IJMM-55-5-05522-Supplementary_Data2.pdf-20-Protein

Genes (54): ABCF1, ADAR, BCL2L12, CAP2, CCDC137, CDC20, CDC23, CHAF1A, CHEK1, CROCC, CTDSPL, CTR9, ERMP1, FXR1, H3C13, HARS2, HNRNPA2B1, IGF2BP3, ILF3, INCENP, ISL2, MAGED2, MCM3, MCMBP, MDC1, NANS, NUCKS1, OSTM1, PDS5A, PSMA5, QSOX2, RAB11FIP1, RAB8A, RAI1, RALBP1, RPL22, RRP36, SCLY, SET, SETD1A, SLC4A2, SNRK, TFAP4, TMEM238, TOMM70, UHRF1, UNG, WRNIP1, ZBTB11, ZCCHC8, ZNF280C, ZNF609, ZNF622, ZNF638
Column: IJMM-55-5-05522-Supplementary_Data2.pdf-21-CUL4B

Genes (51): ACLY, AGAP3, ANKRD13D, ANKRD17, BAZ1B, BCL3, BCL7C, BORCS5, CAMKK1, CBX3, CCNYL1, CD2BP2, CDC42EP1, CDC6, CDCA7L, DDX21, DTL, DTNBP1, EREG, ESF1, GPATCH2L, GTSE1, HAPSTR1, HDAC1, HUWE1, KIF11, LIPE, LMNB1, MSH6, MTA1, NCAPD2, NUP93, PCF11, PNN, POLR2A, POM121, PTPN2, RHBDF2, SHMT2, SLC20A1, SLC39A7, SRSF11, SSRP1, TCOF1, TRAPPC12, UBTF, UTP18, VCPIP1, VSIR, WDR43, YRDC
Column: IJMM-55-5-05522-Supplementary_Data2.pdf-22-ARHGAP19

Genes (52): ABI1, AHNAK, ANXA1, ARHGAP1, ARHGEF28, ARHGEF37, DBNL, DDX17, DLG5, ENSA, EPS8L1, ESPN, FLNC, FNBP1, FNBP1L, GFPT1, HOMER3, IMPDH2, IRS2, KLC3, KRT19, KRT8, LIMA1, LMO7, MAP7, MARCKS, MESD, MTMR12, MTMR3, MYO6, NAV3, NEDD4L, NOSIP, NUMBL, PARG, PDLIM5, PLEC, PPP2R5A, PRKAB2, PTPN12, RBM15B, RPS28, RRAGD, RRP12, SARNP, SEC61B, SH3KBP1, SNRPE, SOWAHC, SSH1, TPD52L2, UFD1
Column: IJMM-55-5-05522-Supplementary_Data2.pdf-23-Protein

Genes (54): AHCY, AHNAK2, AKAP11, ANXA2, AP1M2, APOA5, ARHGEF17, CCNE1, CLTC, CNP, CSNK1D, CUL4A, CXorf38, DDB2, DDX28, DNMBP, DSG2, DSP, EPS8L2, GTF2F1, HNRNPA1, ITSN1, KRT18, LAP3, LRFN4, MEX3D, MICAL1, MICALL1, MON2, NEDD8-MDP1, NHSL1, PDAP1, PKP3, PLA2G4A, PLEKHM2, PLEKHN1, PLIN3, PRAG1, PRDX1, PTPN21, RBM34, RIMS3, RNF25, RPL34, SEC22B, SH2D3A, SHTN1, SUB1, TBC1D25, TFRC, TMEM184B, TRIO, WDR44, YWHAB
Column: IJMM-55-5-05522-Supplementary_Data2.pdf-24-PEA15

Genes (37): AFDN, AJUBA, AMPD3, BRSK2, C11orf52, CDK9, CGN, DCP1B, DNAL1, GNAS, HID1, HINT1, JUND, KIAA1671, LAD1, LMNA, MAP1S, MYO9B, OSBPL3, PALM2AKAP2, PDLIM2, PEBP1, PHACTR4, PHLDB1, PLEC, PPP1R13L, PRKAR1A, RAB12, RASAL2, RBM17, RCC1, RRAS2, SFN, SLTM, TMEM245, TRIP12, UBE2J1
Column: IJMM-55-5-05522-Supplementary_Data2.pdf-25-PFKP

Paper: PMC11964412
